Gene lists read by software from the paper's tables and supplementary files (Rummagene). Names were converted to human gene symbols, whatever the organism studied; row order is not kept.

Genes (185): ABRA ACER2 ADAMTS15 AKR1B10 ALDH1A1 ARC AREG ARHGAP20 ARHGEF3 ARID5A ATF3 ATOH8 ATP2A2 ATP2B1 BCAT1 BCL3 BDKRB1 BDKRB2 BDNF BEND5 BFAR BHLHE40 BMP2 BTG2 C6orf141 CA3 CAMK2A CCN1 CCNG2 CD55 CDR2 CHD6 CLCF1 CNKSR3 COQ10B CREB5 CREM CSF2 CSRNP1 CXCL11 CXCL13 CXCL3 CYP26B1 DDC DDIT4 DHRS7C DNAJB5 DUSP10 DUSP2 DUSP5 DUSP6 EFHD1 EGR1 EGR2 EID2B ELN EPB41 EPHA2 EREG ERRFI1 ESM1 FAM110C FGL2 FHL1 FIGNL1 FJX1 FMO2 FNDC1 FOSB FOSL1 FOSL2 FST G0S2 GADD45G GCLC GDF15 GEM GFPT2 GPC3 GPR88 GPRC5A GREM2 H2BC11 HAS2 HBEGF HMGCS2 HOMER1 HSF2BP ICAM1 ID2 ID4 IER2 IER3 IFRD1 IL33R IL6 INHBB IRX4 JUN JUNB KCNE4 KCTD11 KCTD5 KLF10 KLF15 KLF2 KLF5 KLF6 KLHL5 LMCD1 LMO4 LMOD2 LRRC10 MAFF MAFK MCL1 MEDAG METRNL MEX3B MLLT11 MYC NAB2 NARS2 NEFH NFIL3 NFKBIZ NOCT NR4A1 NR4A2 NR4A3 NTF3 NUAK2 OLR1 OTUD1 PALM2AKAP2 PARD6B PCDH18 PDK4 PDLIM7 PHLDA1 PIK3IP1 PKP1 PLAUR PLK2 PLPP3 PLSCR1 PPP1R3B PRAG1 PRKAG2 PRSS35 PTGS2 PXDC1 RAMP3 RASSF1 RBM5 RGS2 RHOB RIPK2 RND1 SCN4B SDC4 SERPINB2 SERPINE1 SERTAD1 SIAH2 SLC20A1 SNED1 SOWAHC SPHKAP SRXN1 STC1 STEAP4 TFPI2 TGFA TIA1 TNFAIP6 TNFRSF12A TRIB1 TSC22D2 TWIST1 UAP1 ZFAND2A ZFP36 ZFP36L2 ZNF436
Column: 41598_2018_23042_MOESM3_ESM.xlsx-1_hour-Unnamed_1
Caption: to describe the overlap of significantly up- or down-regulated genes in stretched myocytes (Fig. **1**)  Dataset 1

Genes (521): ABCA1 ABHD2 ABLIM2 ACER2 ACOT2 ACTN1 ADAMTS15 ADAMTS5 ADAMTS8 ADM ADORA2A ADRA1B AGTR1 AHR AKR1B10 AKR1E2 ALDH1A1 ALDH1A3 ALDOC ALG2 AMIGO2 AMPH ANGPT2 ANK2 ANKRD23 ANKS1A AOX1 APC2 APLF AREG ARF6 ARHGAP20 ARHGAP22 ARHGAP6 ARHGEF3 ARL10 ARMH4 ASAP3 ASB12 ASS1 ATF3 ATP1B2 ATRX BCAT1 BCL11B BCL3 BDKRB1 BDKRB2 BEND5 BHLHE40 BMAL1 BMP2 BMP3 BOP1 BPHL C1QTNF1 C6orf141 CAMK1G CAMK2A CAPN5 CARS1 CAV2 CAVIN2 CBFB CC2D2A CCDC34 CCDC86 CCN1 CCN4 CCN5 CCND1 CCNYL1 CCPG1 CD44 CD55 CD93 CDKN1A CDO1 CDYL CEMIP CEP70 CHST2 CHSY3 CITED4 CLCF1 CLDN5 CLIC4 CMBL CNTROB COL12A1 COQ10B COXFA4L3 CP CREB5 CRLF1 CTNNB1 CTRC CXCL11 CXCL12 CXCL13 CXCL3 CYP26B1 DACT2 DAPK1 DCUN1D1 DDB2 DDR1 DDX18 DDX21 DDX39A DGKB DHRS3 DHRS7C DLC1 DLG1 DNAJB5 DNAJB6 DOCK10 DOK5 DPH5 DUSP10 DUSP2 DUSP6 ECE2 ECHDC3 EEF1E1 EFHD1 EFHD2 EGFR EGR2 EID2B EIF1AX EIF4A1 EIF4A2 ELK3 ELN ELOVL5 EMC9 EMG1 EMP1 EMP3 ENAH ENDOU ENPP1 ENPP2 EPHA2 EREG ESM1 ETFBKMT ETV1 EXT1 FAM110C FAM13C FAM180A FARP1 FAXDC2 FGD5 FGL2 FHL1 FJX1 FLNC FMO1 FMO2 FMO4 FNDC1 FOSB FOSL1 FRZB FST FSTL1 FSTL3 FZD4 G0S2 GADD45A GAMT GCA GCLC GDF15 GEM GFPT2 GIGYF2 GJA1 GJA4 GLS GNL3 GOLT1B GOT1L1 GPATCH4 GPR88 GPRC5A GRB10 GREM2 GRIP1 GSR GSTA1 GTPBP4 GUCY1A1 H2BC11 HADH HBEGF HDDC3 HEATR1 HEY1 HLA-E HMGA1 HMGCS2 HMOX1 HOPX HSF2BP HSPH1 HVCN1 ID4 IER2 IER3 IFT81 IGF1R IGSF10 IL15 IL1RAP IL33 IL33R IL34 IL6 INTS6L INVS IPO5 IRAG1 IRX4 ITGAV JAG1 JUN KCND3 KCNE4 KCNJ8 KCNS3 KCTD5 KIF5B KLF15 KLF2 KLF6 KLHL5 KRT18 KY L3HYPDH LAMC2 LCP2 LDLR LMCD1 LNX1 LOXL2 LRRC10 LRRC17 LRRC39 LRRC59 LYVE1 MAFF MAFG MAFK MAK16 MAP1B MAP2K3 MAP2K6 MAP3K6 MAP3K8 MAT2A MDN1 MEX3B MICAL2 MLLT11 MMP15 MMP16 MPHOSPH10 MRTO4 MSN MTCL1 MTHFD2 MYC MYH6 MYLK MYORG NAA15 NAA25 NADK2 NARS1 NCALD NEFH NEFL NETO2 NFATC1 NFE2 NFIB NIFK NMT2 NOCT NOL8 NOLC1 NOP2 NOP56 NOP58 NPW NR1H4 NR3C2 NR4A3 NRROS NTF3 NUDT12 ODC1 OGN OLFML1 OLFML2A OLR1 OTUD1 P2RX5 P2RY6 PAK1IP1 PALM2AKAP2 PARP9 PCDH17 PCED1B PCOLCE2 PCSK5 PDE10A PDGFRA PDK4 PDLIM5 PDLIM7 PENK PER3 PEX11A PFDN4 PFN1 PGAM5 PHACTR1 PHF24 PKP1 PLAUR PLCD4 PLCL1 PLCXD3 PLIN5 PLK2 PLPP3 PLSCR1 PMEPA1 PNO1 POLR1B POLR1G PPAN PPP1R14C PPP1R3B PRAG1 PRDM15 PRKAG2 PRKCI PRND PRSS35 PSAT1 PSPH PTGES PTGS2 PTN PTPRK PTPRN PXDC1 PYCARD RAB38 RAB7B RAI14 RAMP3 RAP2B RBFOX1 RD3 RDH10 RELN RERG RGS2 RHBDD1 RIMBP2 RIPK2 RIPK3 RND1 RND3 RPF2 RRP12 RRP15 RRP8 RRP9 RRS1 RTN4 RTN4RL1 RTP4 RUNX1 RWDD2A RXRG RYR2 S1PR1 S1PR3 SCN3B SCN4B SCN7A SDC1 SEC22C SELENOP SEMA6D SENP7 SERPINB2 SERPINE1 SESN1 SFPQ SH3D19 SH3YL1 SHMT2 SIAH2 SLC16A6 SLC20A1 SLC25A42 SLC2A3 SLC40A1 SLC41A2 SLC6A17 SLC7A1 SLC7A11 SLC7A5 SLC8A1 SMIM3 SMOC2 SMTNL2 SNED1 SNX18 SOAT1 SORL1 SOX4 SOX7 SPHKAP SRM SRSF2 SRXN1 SSPN ST6GALNAC2 STAR STAT1 STEAP1 STEAP4 STK38L SYNPO2 TAF4B TBC1D2B TBC1D8 TCEA3 TENT5C TES TFPI2 TGFA TGFB1 TGFB2 THNSL2 THRB TIMP1 TMA16 TMCC3 TMEM100 TMEM140 TMEM176A TMEM178A TMEM185B TMEM196 TMEM26 TMF1 TNC TNFAIP6 TNFRSF11B TNFRSF12A TOLLIP TOX TPST1 TRDN TRIM16 TRIM2 TRIM45 TRIM6-TRIM34 TRIO TRMT6 TRMT61A TSKU TSPAN8 TSR1 TUBB2A TUBB3 TUBB6 TWIST1 TXLNB TXNRD1 UAP1 UBTF UGDH USP43 UTP15 UTP18 UTP20 UTP6 VCAM1 VCAN VCL VEGFD VSIR VSNL1 VSTM4 WDR12 WDR43 WDR75 WNK2 WWC2 XDH YPEL4 ZC3H6 ZCCHC24 ZFAND2A ZFR2 ZFTRAF1 ZNF467 ZPBP2
Column: 41598_2018_23042_MOESM3_ESM.xlsx-4_hours-Unnamed_1
Caption: to describe the overlap of significantly up- or down-regulated genes in stretched myocytes (Fig. **1**)  Dataset 1

Genes (672): AATF ABCA1 ABCA8 ABCC1 ABHD2 ABHD5 ACER2 ACOT2 ACVR1 ACVRL1 ADAM10 ADAM33 ADAMTS15 ADAMTS5 ADAMTS9 ADAMTSL1 ADAMTSL2 ADGRE1 ADHFE1 ADM ADNP ADORA2A ADRA1B ADSS1 AEN AGPAT5 AGTR1 AHI1 AHR AKR1B10 AKR1E2 AKR7A3 ALDH1A1 ALDH1A2 ALDOC ALG2 ALPK2 AMMECR1L ANGPT2 ANK1 ANKS1A ANPEP AOC3 APC2 APLF APLN AREG ARHGAP20 ARHGAP22 ARHGAP6 ARIH2 ARL8B ARMH4 ARNT2 ASAP3 ASB12 ASPH ASPN ASS1 ATL3 ATP1B2 ATP2A2 B3GNT2 BAG4 BCAT1 BDKRB2 BEND5 BHLHE40 BID BIRC3 BMP2 BMP3 BNC2 BOP1 C1QTNF1 C1QTNF2 C1orf115 C3 C6 C6orf141 CA3 CABCOCO1 CACYBP CADPS CAMK1G CAMK2A CANX CAST CAV2 CAVIN2 CBFB CBR3 CC2D2A CCL20 CCN1 CCN5 CCND1 CD200 CD302 CD44 CD55 CD74 CD93 CDH17 CDKN1A CDKN2B CDYL CEMIP CFAP20DC CHD1 CHI3L1 CHPF2 CHSY3 CLCF1 CLDN5 CLEC14A CLIC4 CMBL CNOT6 COL11A1 COL8A2 COQ10B COQ9 CP CPXM1 CRK CRLF1 CRYZ CSNK1G3 CSRP2 CSTF2 CTNNB1 CUL5 CXCL10 CXCL11 CXCL12 CXCL13 CXCL2 CXCL3 CXXC4 CYB561 CYGB CYP26B1 DACT2 DCTN4 DCUN1D1 DDC DDR1 DDX18 DDX21 DDX39A DEPDC7 DGKB DHRS3 DHRS7C DLC1 DLGAP1 DMXL1 DNAJB6 DOCK10 DOK5 DPEP1 DPYSL3 DRC5 DRG1 DUSP2 DUSP6 EBNA1BP2 ECE2 EDEM1 EDN1 EFHD1 EFHD2 EGFR EIF1AX EIF2B3 EIF3A EIF4A1 EIF5 ELK3 ELN ELOVL5 EMC9 EMCN EMG1 EMP1 EMP3 ENDOU ENPP1 ENPP2 ENTPD5 EPC2 EPHA2 EPS8 EREG ERMP1 ESM1 ETV1 ETV5 F3 FAH FAM13C FAM180A FAR1 FARP1 FAXDC2 FBLN1 FBLN2 FBXO30 FGD5 FGGY FHL1 FIGNL1 FJX1 FMO1 FMO2 FMO4 FMOD FNDC1 FNDC5 FOSL1 FPGS FRZB FSTL1 FSTL3 FTL FXYD5 FZD4 G0S2 G6PD GART GCLC GCLM GCNT2 GDF15 GEM GFPT2 GGA2 GIMAP4 GJA1 GJA4 GLS GNAI3 GNGT2 GOLPH3 GOT1L1 GPATCH4 GPC3 GPC4 GPR88 GPRC5A GRB10 GREM1 GREM2 GRIP1 GSR GSTA1 GSTP1 GTPBP4 GUCY1A1 H2BC11 HADH HBEGF HDDC3 HEATR1 HEY1 HIPK3 HK2 HMGA1 HMGCS2 HMOX1 HOOK3 HPGD HSP90AA1 HSPA9 HSPB8 HSPH1 HTATIP2 HTRA3 HVCN1 IER3 IGF1 IGFBP3 IGFBP4 IGSF10 IL15 IL1RAP IL33 IL33R IL34 IL6 IMPA2 INTS6L INVS IPO5 IRAG1 IREB2 IRX4 ISLR ITGA8 ITGAV ITGBL1 JAG1 KCND3 KCNE3 KCNJ8 KCNK6 KCNQ5 KIF5B KLF15 KLF2 KLF6 KLHL5 KPNB1 LAMC2 LDLR LGR4 LMO7 LNX1 LOXL2 LPL LPP LRMDA LRRC10 LRRC17 LRRC39 LRRC59 LTBP1 LYVE1 MAFF MAFG MAK16 MAN1A2 MAOA MAP1B MAP2K3 MAT2A MBNL1 MDM2 MDP1 ME1 MED13 MEGF6 MEOX2 MEX3B MFAP2 MGST2 MICAL2 MLF1 MLIP MME MMP16 MMP3 MMRN2 MPHOSPH10 MRTO4 MSN MSS51 MTCL1 MTPN MYC MYH6 MYL7 MYLK MYORG MYOZ1 NAA15 NAA25 NAA30 NAMPT NAPRT NCALD NECTIN3 NEFH NEFL NEO1 NETO2 NFIB NID2 NIFK NINJ1 NKAIN1 NMT2 NOLC1 NOP2 NOP56 NOP9 NPLOC4 NPW NPY NQO1 NR1D2 NR1H4 NRBP2 NRIP3 NRN1 NRROS NSMCE3 NTF3 NUP98 ODC1 OGA OGN OLFM1 OLFML1 OLFML2A OSBP OSGIN1 OTUD4 PAFAH1B2 PAK1 PCDH17 PCDH18 PCDH20 PCED1B PCOLCE2 PCSK5 PDGFRA PDK4 PDLIM2 PDLIM7 PENK PER3 PFN1 PFN2 PGAM2 PGAM5 PGD PGM2L1 PGRMC1 PHACTR1 PHF6 PI4K2B PIK3C2B PIK3C2G PIP4P2 PKP1 PLAG1 PLAGL1 PLAUR PLCB4 PLCD4 PLCL1 PLCXD3 PLEKHN1 PLIN5 PLSCR1 PNO1 PPAN PPAT PPL PPM1J PPP1R2 PRAG1 PRKACB PRKAG2 PRKCI PRMT3 PRND PROM1 PRPF38B PRSS35 PSMD11 PSMD5 PSPH PTGR1 PTGS2 PTN PTPN2 PTPRD PTPRK PTPRN PXDC1 PYCARD PYROXD2 RAB38 RAB6A RAD23B RAI14 RAMP1 RAMP3 RAP2B RASGRP2 RASIP1 RBFOX1 RBM27 RBM5 RCC2 RD3 RDX RELN RERG RGS2 RGS5 RHOB RHOBTB1 RIMBP2 RIOK3 RIPK2 RIPK3 RNASEL RND3 RNF207 RPF2 RPS6KA6 RRP12 RRP8 RRP9 RRS1 RTN4 RTP4 RUFY3 RUNX1T1 RWDD2A RWDD4 RYR2 SCN4B SCN7A SDAD1 SDC1 SEC16B SEH1L SELENBP1 SELENOP SEMA3F SEMA6D SEPTIN7 SERPINB2 SERPING1 SESN3 SFPQ SFRP4 SH3KBP1 SHMT2 SIGMAR1 SLC13A4 SLC1A4 SLC23A2 SLC30A1 SLC39A6 SLC40A1 SLC41A2 SLC67A1 SLC6A9 SLC7A11 SLC7A3 SLC7A5 SLC8A1 SLFN12 SLK SMAD7 SMARCA1 SMG7 SMOC2 SNAP25 SNED1 SNU13 SNX18 SOAT1 SORCS2 SORL1 SOX4 SOX7 SPARCL1 SPECC1L SPHKAP SPNS2 SPON1 SPON2 SPP1 SQSTM1 SRSF2 SRXN1 SSPN SSR1 ST6GALNAC2 STAR STEAP1 STEAP4 STN1 SUSD4 TAC3 TAF1 TAF4B TAGLN2 TAOK1 TCEA3 TCEAL5 TCF12 TCF19 TCIM TENT5C TES TGFA TGFB1 THBD THBS2 TKT TLE4 TM4SF1 TM6SF1 TM9SF3 TMA16 TMBIM1 TMCC3 TMED2 TMEM176A TMEM176B TMEM178A TMEM204 TMF1 TNC TNFAIP6 TNFRSF12A TNFRSF21 TNNI3K TOLLIP TOP1 TRIL TRIM16 TRIM23 TRIM6-TRIM34 TRMT6 TRMT61A TSKU TSLP TSPAN8 TTC39B TUBB3 TUBB4B TWIST1 TXLNB TXNL1 TXNRD1 UAP1 UBR2 UBTF UCHL1 UGT1A6 USP32 USP43 UTP15 UTP18 UTP20 UTP6 VCAM1 VCAN VCPIP1 VEGFD VPS26A VSIR VWA1 WDR43 WDR75 WNK2 WWC2 XDH XIAP XPO1 ZBTB10 ZBTB6 ZC3H6 ZEB2 ZFAND2A ZFAND5 ZFR ZFR2 ZNF106 ZNF519 ZPBP2 ZPR1 ZWINT
Column: 41598_2018_23042_MOESM3_ESM.xlsx-12_hours-Unnamed_1
Caption: to describe the overlap of significantly up- or down-regulated genes in stretched myocytes (Fig. **1**)  Dataset 1

Genes (535): A2M ABCC5 ABHD2 ABLIM2 ACER2 ACSL5 ACTA2 ACTN1 ADAMTS12 ADAMTS2 ADAMTS8 ADHFE1 ADM ADORA2A ADPRHL1 ADRA1B ADSS1 AEN AFAP1L2 AGTR1 AIF1 AKIP1 AKR1B10 AKR1C3 ALDH1A3 ALDH6A1 AMIGO2 AMMECR1L ANGPT1 ANGPT2 ANK1 ANKS1A AOC3 AOX1 APBA1 AQP7 AREG ARHGAP20 ARHGAP26 ARID5A ARMH4 ASS1 ATF3 ATP1A3 ATP2B1 BAALC BCAT1 BCHE BCL11B BCL2L11 BDKRB2 BDNF BEND5 BMP2 BOP1 BTG3 BYSL C17orf58 C2 C6orf141 C7orf57 CABCOCO1 CACNA1C CADPS CAMK2A CAMTA1 CAPN6 CASQ1 CAV1 CAV2 CC2D2A CCDC71L CCDC93 CCL3L3 CCN1 CCN2 CCN4 CCND1 CD274 CD36 CD74 CD93 CDH17 CDKN1A CELSR1 CEP70 CHPF2 CHPT1 CHST11 CIRBP CITED4 CLEC14A CMBL CMPK2 CNN1 COL12A1 COL24A1 COL8A1 COL8A2 CORIN CPXM1 CREB5 CRLF1 CRYM CSRNP1 CTHRC1 CXCL11 CXCL12 CXCL13 CXCL6 CYP26B1 CYP51A1 DACT2 DCP1B DDX39A DGKB DHCR24 DHRS7C DHX58 DKK2 DLC1 DLGAP1 DNAJB5 DOCK10 DOK5 DPH5 DUSP26 DZIP3 ECE2 ECH1 EDNRA EFHD1 EFNB3 EGFL6 EHD3 EID2B ELOVL4 EMC9 EMP2 ENAH ENPP1 EPB41 EPB41L4B EPHA2 EPHA4 EPHX2 EPS8 EREG EVI2A FADS2 FADS3 FAM110C FAM163B FAM180A FAXDC2 FBLN2 FGF12 FGF13 FGF18 FGL2 FHL1 FIBIN FILIP1L FITM2 FLNC FLRT3 FLT4 FMO2 FMO4 FMOD FNDC1 FOSL1 FREM1 FRZB FSTL3 G0S2 G6PD GABRB2 GADD45G GAMT GBP2 GBP4 GBP7 GCLC GCLM GDF15 GEM GFPT2 GHR GIMAP4 GNGT2 GPAM GPATCH4 GPCPD1 GPR88 GPRC5A GREM2 GSTA1 GSTM2 GUCY1A1 HADH HBEGF HDC HDDC3 HEATR1 HECW2 HERC6 HHATL HLA-E HMGCS2 HMOX1 HOMER1 HPGD HSD17B7 HSDL2 HSF2BP HSPA4L HSPH1 HTATIP2 ICAM2 ID1 ID4 IDI1 IER3 IFI44L IFIT3 IGF1R IGFBP3 IL1A IL33 IL33R IL34 IL6 ILDR2 IMPA2 INHBA INHBB INTS6L IPO5 IQUB IRF7 IRGM IRX4 ISG15 ITGAV KCND2 KCNK2 KCNQ5 KCTD12 KIF13A KIF1A KLF15 KLF2 KLHL33 KLHL4 KLHL5 KRT18 KRT80 LBP LETM2 LGALS9B LMCD1 LMO4 LMO7 LNX1 LOXL1 LRP8 LRRC10 LRRC27 LRRC39 LTBP2 LYVE1 MAFF MAFK MAOA MAP1B MEF2A MGLL MGST2 MINDY2 MLLT11 MMP16 MMP9 MRC1 MROH7 MRTO4 MSR1 MTCL1 MTHFD1L MTHFD2 MX1 MYBL1 MYBPC2 MYC MYL1 MYL4 MYLK MYRF NAAA NAPRT NDST3 NDUFA10 NETO2 NHP2 NID2 NKAIN1 NMT2 NOCT NOP2 NPPA NPR3 NPTXR NQO1 NR4A3 NRBP2 NRIP3 NRROS NTF3 OAS1 OASL OGN OLFM1 OLFML2A OSBPL6 OTUD1 P2RY4 PACRG PAK1 PAK1IP1 PARP14 PARP9 PAXBP1 PCDH12 PCDH17 PCDH18 PCDH7 PCOLCE2 PDE7B PDGFRA PDLIM3 PDLIM5 PDLIM7 PDZD2 PENK PER3 PFKM PGAM2 PGD PHACTR1 PHF24 PIK3IP1 PLA2G4A PLAUR PLCD4 PLEKHH1 PLIN5 PLK2 PLPP3 PLSCR1 PMEPA1 PNO1 POC5 POLR1E POLR1G PPAN PPARGC1A PPIP5K1 PPL PPP1R14C PPP1R3B PREX2 PRKAG2 PRMT3 PRND PRRG4 PRSS35 PSMC4 PTGIS PTGR1 PTGS2 PTPRD PTPRK PTPRN PXDC1 PYCR1 RAI14 RAMP3 RASD2 RBM24 RBMX REG1A REG3G RELL2 RELN RGS2 RIMBP2 RIN2 RIPK2 RND1 RNF207 RNF213 RNPC3 RPF2 RPS6KA6 RRP12 RRP9 RSAD2 RTN4RL1 RTP4 RUNX1 RXRG SAMD9 SC5D SCARA5 SCD SCN3B SCN4B SDC1 SDF2L1 SEC16B SELENOP SEMA3C SEMA6D SERINC2 SERPINB2 SERPINE1 SETD5 SHMT2 SIGMAR1 SLAMF9 SLC16A10 SLC1A4 SLC24A3 SLC25A34 SLC38A4 SLC41A2 SLC44A1 SLC4A4 SLC5A3 SLC6A1 SLC6A17 SLC6A6 SLC6A9 SLC7A11 SLC7A3 SLC7A5 SLCO4A1 SLFN12 SLFN5 SNAP25 SNAP91 SNED1 SNRPA SORL1 SOX7 SOX9 SPARCL1 SPATA46 SPHKAP SRM SRXN1 SSBP2 ST6GALNAC2 STAR STAT1 STEAP1 STK38L STRIP2 STXBP6 SULF1 SYPL2 SYT17 TAF4B TAGLN TBC1D10C TBC1D4 TENT5B TET1 TGFA TGFB2 TGFB3 TGM1 THBD THNSL2 THOP1 TIMM9 TIMP1 TINAGL1 TIPE3 TMA16 TMBIM1 TMEM120A TMEM196 TMEM71 TMEM97 TNC TNFRSF12A TNFSF10 TNNT1 TOX TPPP TRIM2 TRIM6-TRIM34 TRMT61A TSKU TSR1 TUBB2B TUBB3 TUBB4B TUBB6 TXLNB TXNRD1 UAP1 UBA7 UCHL1 UCK2 UPK1B USP18 VCAM1 VCAN VEGFD VEPH1 VIPAS39 VKORC1L1 VSNL1 VXN WDR12 WDR4 WDR46 WNK2 XDH ZC3H6 ZFAND2A ZNF445 ZNF519
Column: 41598_2018_23042_MOESM3_ESM.xlsx-24_hours-Unnamed_1
Caption: to describe the overlap of significantly up- or down-regulated genes in stretched myocytes (Fig. **1**)  Dataset 1

Genes (1369): A4GALT AATF ABCA1 ABCA5 ABCB6 ABCC3 ABCC8 ABCC9 ABHD2 ABHD6 ABLIM1 ABLIM2 ABTB3 ACAA2 ACACB ACAT1 ACAT2 ACER2 ACKR3 ACOT13 ACOT2 ACSL1 ACSL3 ACSL5 ACSL6 ACSS1 ACSS3 ACTA2 ACTN1 ADAM10 ADAMTS10 ADAMTS12 ADAMTS15 ADAMTS2 ADAMTS8 ADAMTSL1 ADAMTSL2 ADAMTSL4 ADAMTSL5 ADAR ADCY5 ADD3 ADGRE1 ADGRF5 ADGRL4 ADGRV1 ADHFE1 ADM ADORA2A ADPRHL1 ADRA1B ADRB1 ADSS1 AEN AFAP1L2 AGL AGPAT4 AGRN AGTR1 AHI1 AHNAK2 AIF1 AIF1L AIG1 AKIP1 AKR1B10 AKR1C3 ALDH5A1 ALDH6A1 ALDOC ALPK2 AMIGO2 AMPH ANGPT1 ANGPT2 ANK1 ANK2 ANKRD44 ANKS1A ANKS4B ANO3 ANPEP ANXA2 ANXA3 ANXA5 ANXA7 AOC3 AOX1 APBA1 APLNR APOBEC1 APOE AQP7 AREG ARHGAP20 ARHGAP22 ARHGAP26 ARHGAP42 ARHGAP6 ARID5A ARL4A ARMC6 ARMH4 ARSB ARSG ART3 AS3MT ASAH2 ASB12 ASB18 ASCC2 ASNS ASS1 ATF3 ATOSB ATP10A ATP1A2 ATP1A3 ATP1B2 ATP2A2 ATP2B1 ATP6V1G2 ATP8A1 AXL B4GALT1 BAALC BAG2 BAK1 BAX BCAM BCAT1 BCHE BCL11B BCL2A1 BCL2L11 BCL6B BCL7A BDH2 BDKRB2 BDNF BEAN1 BEND5 BHLHE40 BLTP3B BMAL1 BMF BMP2 BMP3 BNC2 BOP1 BPHL BPNT2 BTG3 BYSL BZW2 C11orf24 C17orf58 C1QA C1QTNF1 C1orf115 C2 C2CD5 C3 C6 C6orf141 C7orf57 CA11 CA14 CABCOCO1 CACNA1C CACNA1H CADM1 CADPS CALCOCO1 CAMK2A CAMTA1 CAPN6 CASP1 CASP4 CASQ1 CAV1 CAV2 CAVIN2 CBLN1 CBR4 CC2D1B CC2D2A CCDC141 CCDC25 CCDC28B CCDC71L CCDC86 CCDC88C CCDC93 CCL3L3 CCL4 CCN1 CCN2 CCN4 CCND1 CCNT2 CCNYL1 CCPG1 CD151 CD1D CD200 CD274 CD36 CD47 CD53 CD68 CD74 CD93 CDH17 CDH5 CDIP1 CDKN1A CDR2 CELSR1 CENPN CEP70 CEP76 CES1 CFAP184 CFAP20DC CFB CFL2 CGREF1 CH25H CHCHD4 CHD6 CHPF2 CHPT1 CHST1 CHST11 CHST3 CHURC1 CIRBP CISD2 CITED1 CITED4 CKM CKMT2 CKS2 CLCN3 CLCN6 CLDN5 CLEC11A CLEC14A CLIC5 CLIP4 CLYBL CMBL CMPK2 CMTM8 CNIH4 CNKSR3 CNN1 COG5 COL12A1 COL24A1 COL8A1 COL8A2 COLEC12 COQ10B COQ8A CORIN CORO1A CP CPEB3 CPNE3 CPT2 CPXM1 CREB5 CREBRF CRLF1 CRPPA CRYM CRYZ CSGALNACT2 CSPG4 CSRNP1 CSRP1 CSRP3 CSTF2 CTHRC1 CTNNAL1 CTSC CTU2 CUX2 CXCL11 CXCL12 CXCL13 CXCL6 CXCR4 CYB561 CYBB CYP26B1 CYP51A1 CYYR1 DACT2 DAPK1 DCP1B DDC DDIAS DDX21 DDX39A DDX49 DDX56 DECR1 DES DFFA DGKB DGKZ DGLUCY DGUOK DHCR24 DHRS7C DHX58 DKK2 DKK3 DLC1 DLG2 DLGAP1 DNAJB5 DNAJC2 DOCK10 DOCK5 DOCK9 DOK5 DOT1L DPEP2 DPH3 DPH5 DPYD DRC5 DSP DSTYK DTX3L DUSP15 DUSP16 DUSP26 DUSP6 DZIP3 E2F5 EBNA1BP2 ECE2 ECH1 ECHDC3 ECI1 ECRG4 EDNRA EFEMP1 EFHD1 EFHD2 EFNB3 EGFL6 EGFR EHD3 EID2B EIF2AK2 EIF2B3 ELOVL4 EMC9 EMCN EML1 EMP2 EMX2 ENAH ENDOU ENO3 ENPP1 ENPP2 ENTPD2 EPB41 EPB41L4B EPHA2 EPHA3 EPHA4 EPHX2 EPPK1 EPS8 EREG ERG ESAM ETFB ETFRF1 ETV4 EVA1A FABP4 FADD FADS2 FADS3 FAM110C FAM13C FAM163B FAM171B FAM174C FAM180A FAM184A FAM217B FAM241B FAM78A FARP1 FAS FAXDC2 FBL FBLN2 FBLN5 FBN2 FBXO17 FCER1G FCGR2A FCGR2B FDX2 FGD5 FGF12 FGF13 FGF16 FGF18 FGF9 FGGY FGL2 FHIT FHL1 FHL2 FHOD3 FIBIN FILIP1 FILIP1L FITM1 FITM2 FLI1 FLNC FLRT3 FLT4 FMO2 FMO4 FMOD FNDC1 FNDC5 FOLR2 FOSL1 FPGS FREM1 FRZB FST FSTL3 FTCD FTSJ3 FUCA2 FUNDC1 FUOM FXYD5 FYB1 FZD2 FZD4 G0S2 G6PD GABRB2 GABRE GADD45G GADL1 GAMT GATA5 GATA6 GBP2 GBP4 GBP7 GCGR GCLC GCNT2 GDF15 GEM GEMIN6 GFPT2 GHR GIMAP1-GIMAP5 GIMAP4 GIPC1 GJA4 GJA5 GLB1L2 GLOD5 GLRX3 GLS GLUL GMFB GMNN GNB3 GNGT2 GNL3 GOLM1 GPAM GPATCH11 GPATCH4 GPC3 GPCPD1 GPR88 GPRC5A GREM2 GRK3 GSS GSTA1 GSTM1 GSTM2 GTPBP4 GTSE1 GUCY1A1 GUCY1B1 H2AZ2 H3C10 H4C16 HADH HADHA HARS1 HBB HBEGF HCK HDAC11 HDC HDDC3 HEATR1 HECW2 HEPH HERC6 HEY1 HGH1 HHATL HIVEP1 HJV HLA-E HMGA1 HMGCS2 HMOX1 HOMER1 HOPX HPGD HPX HSD17B12 HSD17B7 HSDL2 HSF2BP HSPA2 HSPA4L HSPH1 HTATIP2 HTRA3 ICAM2 ID1 ID4 IDI1 IER3 IFI35 IFI44 IFI44L IFIT2 IFIT3 IFRD1 IFRD2 IFT81 IGDCC4 IGF1 IGF1R IGF2 IGFBP3 IGFBP4 IGSF1 IGSF10 IGSF6 IGSF8 IL1A IL1B IL1R2 IL1RAP IL2RG IL33 IL33R IL34 IL6 IL6R ILDR2 IMPA2 INHBA INHBB INSYN1 INTS6L IPO5 IQGAP2 IQUB IRAG1 IRF7 IRF9 IRGM IRX4 ISG15 ISG20 ITGA6 ITGA9 ITGAL ITGAV ITGB1BP1 ITGBL1 JAG1 JMJD6 JOSD2 JUN KBTBD6 KBTBD8 KCND2 KCND3 KCNG2 KCNH2 KCNJ11 KCNJ8 KCNK3 KCNQ1 KCNQ5 KCTD12 KDR KIAA1217 KIF1A KIF5C KIT KLF15 KLF2 KLF4 KLF6 KLHL24 KLHL33 KLHL4 KLHL5 KPNA1 KRT80 KY KYAT3 LAMC2 LBP LCP1 LCP2 LDHB LDHD LDLR LETM2 LGALS9B LGALSL LIFR LILRA6 LILRB4 LIMCH1 LIMS2 LINGO4 LMCD1 LMNA LMO4 LMO7 LNX1 LOXL1 LOXL4 LPIN1 LPL LRP8 LRRC10 LRRC14B LRRC17 LRRC27 LRRC32 LRRC39 LRRC49 LRRC8B LSM11 LSS LTBP1 LTBP2 LTO1 LURAP1L LY75 LYVE1 LYZ MACROD1 MAFF MAFK MAK16 MAOA MAP1A MAP1B MAP2K3 MAP3K1 MAP4K4 MAST2 MB MCEE MCF2L MCUB MDH1 MDK MDM2 MDN1 MDP1 MED13 MED21 MED7 MEF2A MEOX2 METTL13 MFAP2 MFRP MGLL MGST2 MINDY2 MITF MLF1 MLIP MLLT11 MMP15 MMP16 MMP3 MMP9 MMRN2 MPEG1 MPHOSPH10 MRC1 MREG MROH7 MRTO4 MS4A7 MSMO1 MSN MSR1 MSX2 MTCL1 MTHFD1L MTHFD2 MTPN MTSS1 MUSTN1 MVD MX1 MYBBP1A MYBL1 MYBPC2 MYC MYH6 MYL1 MYL7 MYL9 MYLK MYLK3 MYOF MYOM2 MYORG MYOZ1 MYRF MYRIP MYZAP NAA10 NAA25 NAAA NADK2 NAPB NAPRT NATD1 NCALD NCAM1 NCBP1 NCOA7 NDST3 NEBL NEFH NET1 NETO2 NFIA NFIB NHP2 NHSL2 NID2 NIFK NINL NKAIN1 NLE1 NLK NME1 NME3 NMI NMRK2 NMT2 NOCT NOL8 NOL9 NOLC1 NOP14 NOP2 NOPCHAP1 NOS3 NOX4 NPL NPPA NPR3 NPTXR NPW NPY NQO1 NR1D1 NR2F2 NR4A3 NRBP2 NRIP3 NRK NRP1 NRROS NSDHL NSUN2 NT5M NTF3 NTN1 NTPCR NTRK2 NUAK1 NUDT15 NUDT4 NUDT6 NUP205 NYNRIN OAS1 OASL ODC1 OGN OLFM1 OLFML1 OLFML2A OLFML3 OPLAH OSBPL6 OTUD1 OXR1 P2RX5 P2RY14 P2RY4 P4HA3 PACRG PAK1 PAK1IP1 PAK6 PARP1 PARP10 PARP12 PARP14 PARP9 PATJ PBDC1 PCBD1 PCBP4 PCDH12 PCDH17 PCDH18 PCDH7 PCED1B PCMTD2 PCNX1 PCOLCE2 PCSK5 PCYT2 PDE2A PDE7B PDGFRA PDK2 PDK4 PDLIM3 PDLIM5 PDLIM7 PDZD2 PEA15 PECAM1 PECR PER3 PEX11A PF4 PFDN4 PFKM PFKP PGAM2 PGAM5 PGD PHACTR1 PHACTR2 PHF11 PHF24 PHLDA3 PHYH PIK3C2G PIK3IP1 PIK3R6 PINK1 PIWIL2 PKP1 PLA2G4A PLA2G5 PLAAT1 PLAAT3 PLAGL1 PLAUR PLCD4 PLEC PLEKHH1 PLEKHN1 PLIN5 PLK2 PLOD2 PLP2 PLPP2 PLPP3 PLPPR4 PLSCR1 PLTP PLXNA2 PLXND1 PM20D2 PMEPA1 PMM1 PNISR PNKD PNO1 POC5 POLR1B POLR1E POLR1G POMGNT1 POPDC3 POR PPAN PPARA PPARGC1A PPIL3 PPIP5K1 PPL PPP1R14C PPP1R3A PPP1R3B PPP1R3C PPP1R3D PPRC1 PRAF2 PRDM1 PRDM15 PREX2 PRKAG2 PRKCB PRMT3 PRND PROX1 PRRG4 PRSS23 PRSS35 PSMB8 PSMB9 PSMC4 PSMD5 PSMD8 PSPH PSTK PTDSS2 PTGER3 PTGIS PTGR1 PTGS2 PTN PTP4A3 PTPN13 PTPN18 PTPN3 PTPRB PTPRD PTPRK PTPRN PTPRR PTRH1 PUS1 PXDC1 PXMP2 PYCARD PYCR1 PYGB PYROXD2 RAB23 RAB30 RAB3GAP2 RAB6B RAC2 RAD18 RAD52 RAI14 RAMP2 RAMP3 RAN RANGAP1 RAPSN RARB RARRES1 RASD2 RASGEF1B RASGRP2 RASIP1 RASL11B RBM19 RBM24 RBM44 RBM5 RBMX RBP2 RCAN2 RCBTB2 RCN2 RD3L RDM1 REG1A REG3G RELL2 RELN RETSAT REV3L RGMA RGS16 RGS2 RGS4 RGS6 RGS7 RGS7BP RHBDD1 RIMBP2 RIN2 RIPK2 RND1 RNF125 RNF128 RNF144A RNF207 RNF213 RNPC3 RPF2 RPS6KA6 RRAGD RRP12 RRP15 RRP8 RRP9 RRS1 RSAD2 RTN2 RTN4 RTN4RL1 RTP4 RUNX1 RWDD3 RXRG RYR2 RYR3 S100A1 S100A10 SAMD9 SC5D SCARA5 SCD SCFD2 SCMH1 SCN3B SCN4B SCRN1 SDAD1 SDC1 SDCBP2 SEC16B SELENOI SELENOP SEMA3C SEMA4D SEMA5A SEMA6D SENP5 SEPTIN1 SERGEF SERINC2 SERPINB2 SERPINB9 SERPINE1 SERPINE2 SERPING1 SESN1 SETD5 SFRP2 SFRP4 SH3BP5L SH3KBP1 SHB SHISA4 SHMT2 SIGMAR1 SKIDA1 SKIL SLAIN2 SLAMF9 SLC12A4 SLC15A3 SLC16A10 SLC16A3 SLC16A7 SLC19A2 SLC1A3 SLC1A4 SLC20A1 SLC25A23 SLC25A34 SLC25A42 SLC28A2 SLC2A4 SLC30A7 SLC35E3 SLC38A1 SLC38A4 SLC39A10 SLC39A6 SLC41A2 SLC44A1 SLC4A4 SLC5A3 SLC6A1 SLC6A17 SLC6A6 SLC6A8 SLC6A9 SLC7A1 SLC7A11 SLC7A3 SLC7A5 SLC9A9 SLC9B2 SLCO2A1 SLCO3A1 SLCO4A1 SLFN12 SLFN13 SLFN5 SMAD7 SMG5 SMG9 SMIM13 SMIM3 SMOC2 SMPDL3A SMPDL3B SMTN SMTNL2 SNAP25 SNAP91 SNED1 SNN SNRPA SNRPA1 SORCS2 SORL1 SORT1 SOX17 SOX18 SOX7 SOX9 SP110 SPARCL1 SPATA46 SPATS2L SPECC1L SPHKAP SPNS2 SPON1 SPON2 SPTB SQLE SRM SRPK2 SRSF2 SRXN1 SSBP2 SSPN ST3GAL2 ST6GALNAC2 STAR STARD4 STAT1 STAT2 STEAP1 STEAP4 STK38L STK39 STMN4 STRIP2 STXBP1 STXBP6 SULF1 SYMPK SYT11 SYT17 TAC3 TAF1D TAF4B TAF9 TAGLN TAGLN2 TANC2 TBC1D10C TBC1D4 TBKBP1 TBL3 TCEA3 TCEAL5 TCIM TENM4 TENT5B TET1 TFDP2 TGFA TGFB2 TGFB3 TGFBI TGFBR3 THBD THBS3 THNSL2 THOP1 THRB TIA1 TIE1 TIMM9 TIMP1 TINAGL1 TIPE3 TKT TLCD5 TLE1 TLR1 TLR8 TM6SF1 TMA16 TMBIM1 TMEFF1 TMEM106A TMEM106C TMEM120A TMEM131L TMEM140 TMEM144 TMEM163 TMEM176A TMEM176B TMEM178A TMEM179 TMEM196 TMEM218 TMEM245 TMEM255A TMEM33 TMEM42 TMEM43 TMEM44 TMEM71 TMEM86A TMEM97 TMT1A TNC TNFAIP8 TNFRSF12A TNFSF10 TNNI3K TOR2A TOX TPPP TPPP3 TRAPPC6A TRDN TRIM16 TRIM2 TRIM21 TRIM25 TRIM45 TRIM6-TRIM34 TRIO TRMT6 TRMT61A TSC22D2 TSHZ1 TSKU TSPAN18 TSPAN8 TSR1 TSSC4 TTC27 TTC38 TUBA8 TUBB2A TUBB2B TUBB3 TUBB4B TUBB6 TULP4 TWIST1 TXLNB TXNRD1 UAP1 UBA7 UBIAD1 UCHL1 UCK2 UCP3 UGGT2 UNC119 UNC5B UPK1B URB2 USP18 USP2 USP28 USP43 UTP18 UTP20 UTP25 VAT1 VCAM1 VCAN VEPH1 VGLL3 VGLL4 VIPAS39 VKORC1L1 VMP1 VSNL1 VWA1 VXN WBP1 WDR12 WDR36 WDR4 WDR46 WDR77 WDSUB1 WIF1 WNK2 WWC2 XDH XIRP1 XPO4 YARS2 YIPF2 YIPF7 YPEL1 ZBTB20 ZBTB38 ZC3H6 ZDHHC18 ZFAND2A ZFHX2 ZFR2 ZFTRAF1 ZMAT3 ZNF362 ZNF445 ZNF469 ZNF519 ZNF593 ZNFX1 ZNRF2 ZSWIM4 ZYX
Column: 41598_2018_23042_MOESM3_ESM.xlsx-48_hours-Unnamed_1
Caption: to describe the overlap of significantly up- or down-regulated genes in stretched myocytes (Fig. **1**)  Dataset 1

Genes (14): CCND1 HMGA1 HMOX1 MTPN MYC PGRMC1 PLAG1 PTGS2 RDH10 RHOB RRP8 SIGMAR1 SLC1A4 VCAM1
Column: 41598_2018_23042_MOESM6_ESM.xlsx-miRNA-mRNA_4-12_hours-Unnamed_2
Caption: that a total of 8 and 87 miRNAs had been significantly altered (P < 0.0**5**)  Dataset 5

Genes (45): ACSS1 BAK1 BCL2L11 BCL7A BMF CAMTA1 CAV2 CCN2 CCND1 CDH5 DOCK5 DSP FADS2 GMFB GSS HMGA1 HMOX1 ID1 IFRD1 IGFBP3 IL6 KLF4 LAMC2 MED13 MLF1 MTPN MYC NFIA PRDM1 PTGS2 RBM19 RRP8 RUNX1 SCD SIGMAR1 SLC1A4 SLC38A1 TAGLN TET1 TGFB3 TOR2A TSPAN8 TUBB2A VCAM1 VCAN
Column: 41598_2018_23042_MOESM6_ESM.xlsx-miRNA-mRNA_24-48_hours-Unnamed_2
Caption: that a total of 8 and 87 miRNAs had been significantly altered (P < 0.0**5**)  Dataset 5

Genes (156): ABL1 ADA AGT AGTR1 AKT1 ALDH2 ALOX12 ANGPT2 APOE AREG ATF4 BAG1 BMP2 BMP6 BTC C1QBP CAT CCL5 CCN1 CD28 CFTR CHD4 CIP2A COL18A1 CREB1 CREBBP CSF1 CSF1R CSF2 CSF3 CTNNB1 DACH1 DDX5 DUSP1 DUSP5 EDN1 EGF EGR1 EIF4E ELK1 EOMES ERBB2 EREG ETS1 F2 F2RL1 F3 F7 FGF1 FGF2 FGF9 FGFR1 FLT1 FN1 FOXL2 FOXP1 GAST GH1 GNRH1 GRP HGF HIF1A HNF4A HOXD10 HRAS HSD11B1 ICAM1 IGF1 IGF2 IKBKE IL17A IL1A IL1B IL2 IL3 IL5 IL6 IL6R IPMK JAK2 JUN JUNB KITLG LCN2 LIF LOX LTBR MAP2K1 MAP2K4 MAP2K5 MAP3K1 MAP3K5 MAPK1 MAPK3 MET MST1R MYC NCOA2 NFE2L2 NGF NOG NQO1 NR3C1 NR3C2 NR4A1 NRAS NRG1 NUPR1 PCDH11Y PDGFB PDX1 PGR PIM1 PIN1 PITX2 PLAT PLAU PLAUR PLG PLIN5 POMC PPARGC1A PRKCA PRKCB PRKCE PRKCI PTH PTPRJ RAC1 RAF1 REL RELA SERPINF1 SFTPA1 SMAD2 SMAD3 SMAD4 SOCS3 SOX2 SP1 SPIB SPP1 STAT3 SYVN1 TGFA TGFB1 TGFB2 TGFB3 TGFBR2 TLR3 TNF TREM1 TRIB3 TSLP WNT3A YBX1
Column: 41598_2018_23042_MOESM7_ESM.xlsx-4_hours-Upstream_analysis_of_differentially_expressed_genes_in_response_to_4_hours_of_mechanical_stretch_in_neonatal_rat_cardiac_myocytes
Caption: regulators predicted to be inhibited at the 1 hour timepoint included five kinase inhibitors (LY29**4**)  Dataset 4

Genes (123): ABCB4 ABL1 ACE2 ACKR2 AGT AKT1 ALDH2 APC APP BMP6 BRD4 CAMK2D CAT CCN1 CCND1 CEBPA CFTR CIP2A COL18A1 CREB1 CSF3 CTNNB1 DUSP5 EDN1 EGF EGFR EIF4E EP300 EPAS1 EPHB4 ERBB2 EREG EZH2 F2 F2RL1 F7 FADD FBXO32 FCER1G FGF2 FGF9 FGFR1 FOXP1 GATA4 GATA6 HDAC5 HGF HIF1A HOXB13 HRAS HSD11B1 IFNA2 IFNAR2 IFNB1 IGF1 IGF1R IL2 IL3 IL6 INHBA IPMK IRF3 IRF5 IRF7 ITGB3 KEAP1 KITLG KRAS LGALS1 LTBR MAP2K4 MAP3K1 MAPK1 MAVS MET MSTN MTPN NF1 NFE2L2 NGF NOG NPC1 NR1I3 NRF1 NUPR1 OTX2 PARP9 PIN1 PLIN5 POMC PRNP PSEN1 PTGER4 PTH PTHLH RAC1 RAF1 REST SCAP SFTPA1 SMAD1 SMAD3 SMAD4 SMAD7 SP1 SP3 SPTLC2 SREBF1 SREBF2 STAT3 SYVN1 TAF4B TGFA TGFB1 TGFB2 TGFB3 TICAM1 TNF TREM1 TRIM24 UCP1 WNT1 WNT3A
Column: 41598_2018_23042_MOESM7_ESM.xlsx-24_hours-Upstream_analysis_of_differentially_expressed_genes_in_response_to_24_hours_of_mechanical_stretch_in_neonatal_rat_cardiac_myocytes
Caption: regulators predicted to be inhibited at the 1 hour timepoint included five kinase inhibitors (LY29**4**)  Dataset 4

Genes (160): ABCB4 ACE2 ACKR2 ADCYAP1 AGPAT2 AGT AKT1 ALDH2 ALOX12 APP ARNT2 ATF4 BMP6 BRCA1 BRD4 CAMK2D CAMK4 CAT CCN1 CCND1 CD247 CDKN2A CEBPB CGAS CHUK CLDN7 CREB1 CSF3 CYP51A1 DACH1 DDX5 DNASE2 EDN1 EGF EGFR EHHADH EIF4E ERBB2 ERBB4 EREG ESRRG F2 F2RL1 FADD FBN1 FBXO32 FCER1G FGF2 FGFR1 FLI1 FOXA2 FOXP1 FST FZD9 GCK HDAC1 HGF HOXB13 HSD11B1 HSPB8 IFNA2 IFNA4 IFNAR2 IFNB1 IFNG IFNK IFNL1 IGF1 IKBKG IL12B IL1RN IL2 IL2RG IL6ST INHBA IRF1 IRF3 IRF5 IRF7 ITGB3 JAK1 KDM2B KEAP1 KLF15 LEP LGALS1 LTBR MAP2K4 MAP3K1 MAP4K4 MAPK1 MAVS MET MITF MLYCD MMP1 MSTN MTPN MXI1 NCSTN NFATC3 NGF NKX2-1 NPC1 NPPB NUPR1 OGA PARP9 PLIN5 POR PPARA PPARGC1A PTGER4 RAC1 RAF1 RARB REN RIGI RLIM RND3 RORA S100A4 SCAP SEMA7A SFTPA1 SIM1 SIRT2 SIX5 SMAD3 SMAD4 SMAD7 SMARCB1 SOCS1 SPI1 SPINT1 SPTLC2 SREBF1 SREBF2 STAT1 STAT2 STAT4 STING1 SYVN1 TAF4B TCF3 TGFB1 TGFB2 TGFB3 TGM2 TICAM1 TLR4 TLR9 TNF TREM1 TRIM21 TRIM24 UCP1 VGLL3 WNT1 ZIC3
Column: 41598_2018_23042_MOESM7_ESM.xlsx-48_hours-Upstream_analysis_of_differentially_expressed_genes_in_response_to_48_hours_of_mechanical_stretch_in_neonatal_rat_cardiac_myocytes
Caption: regulators predicted to be inhibited at the 1 hour timepoint included five kinase inhibitors (LY29**4**)  Dataset 4

Paper: PMC5856749
